Source: Rummagene, which extracts columns of genes from supplementary tables. Genes are given as human symbols even where the study used another organism, and not in the table's order.

Genes (7): MAOB ALDH1B1 KMO GAPDH NT5DC3 SLC25A4 ACADL
Column: 12967_2024_5464_MOESM2_ESM.xlsx-Supplementary_Table3-Unnamed_1

Genes (1278): CPE TRAK2 ROR1 TRAT1 CRIP2 ITGB7 GIMAP6 SDC1 GUSB TRMT11 AUTS2 MYL9 EDIL3 SERPINF1 DOK5 GAS6 ZNF532 SERPINA1 TRPC1 NAP1L3 RGL1 CMTM6 TPH1 SBSPON DACT1 ZNF106 DLGAP5 DUSP26 TNFSF10 UBA2 MMP16 CLEC10A NCAPG CRYAB MYOZ2 COLEC12 C14orf132 PLCB4 TRAF5 GTF3A LILRB5 GPR65 CD300A HAND2 LRRC49 F13A1 NCF4 HEYL FAT1 ITIH5 DERA SEMA4A P2RY13 EFHD1 CD14 PCNP CYBRD1 ADAM8 SACS ZMPSTE24 IFNGR2 AKR1A1 P4HA1 S100A9 ATP1A2 CAV1 PREPL NPL DRAM1 ACTA2 KCNN4 RSL24D1 HMGB1 ASPN EML1 ARRB1 SGCE MN1 HSPB6 GPNMB PYGM NREP ADH1B PDZRN3 PCDHB6 PPIG LPP PMEPA1 OXCT1 CLEC4A AGTR1 MYEF2 CKMT2 NTAN1 OSBPL9 PPP2R2B SLC39A6 LMOD1 ALCAM MILR1 PIGK IL1B GRIA1 TFEC INHBA ITM2C ARRB2 BRIP1 KCNJ5 CLIC1 PIK3R5 ESD EML4 ALOX15B TMEM47 PAPSS1 TLR6 PIM2 FBP1 E2F8 PTPRC TXNDC15 SERPINI1 CD82 NRXN3 SOCS3 CLIC2 DDX1 ATP10D GULP1 FAM13B RBBP7 USP16 AOC3 FBXL7 MMD ARHGEF26 CPED1 MMP9 CKS2 FCGBP SH3BGRL3 SIGLEC15 ARMCX1 OAS3 MCOLN1 NPY1R TOP2B COTL1 DYNC1LI1 ARHGAP4 FAM149A GEM HPD FRK PLCL1 LYZ EHBP1 FHL1 BLNK NT5DC3 MYLIP IGFBP4 RASGRP3 RYR2 KCNJ3 CXCL8 SERPINE2 IL32 FOXC1 MIS18BP1 XAF1 CD180 GPR137B CEP55 TLR7 DDHD2 OSM THSD4 VAV3 PPP1R12B CYTL1 CLEC1A PTPN6 NPTN AMPH LTBP2 BCAP29 CSF1R GRIA3 NUCKS1 OLR1 TMX1 LBH CD63 GSTK1 PPARG PDE3A CCL18 ANXA7 HSD17B12 MFAP4 CD83 HS3ST2 TLR1 CDH2 RNF141 ALDH1B1 PRELP CCNG1 CBX1 ATP6V1B2 ADCY7 SAV1 IL6R RCAN2 PNRC2 MCF2 RBMS3 RNF125 RPS6KA1 DYNC1I1 SH3BP4 MYOZ1 MAOA FRZB MORF4L1 NPTX2 ITPR1 SSBP2 FRAS1 GRAP NCKAP1L CASQ1 KIFC3 PDE5A CCNI ARHGDIB PLBD1 GREM1 G0S2 SLC11A1 ARPC3 M6PR ST3GAL5 IER3 PIK3CA CLEC5A ADAMDEC1 MANSC1 LILRB4 REEP1 PFKM EMP2 EVI2A FXYD1 RAD51AP1 SLC28A3 COL4A5 NTRK3 OLFML2B KYNU FLNC ITGAV KLHDC2 SPARCL1 SCN3A SDCBP THEMIS2 AIF1 PRCP CTSC SFRP1 ATP6V1H RPS6KA6 ABCG1 EFEMP1 HSD17B14 SELENBP1 P2RY10 ANTXR1 BNIP3L TUG1 DAPK1 TSLIG3A TOMM20 FLNA LRIG1 RBM47 S100A10 SLC2A5 NAGA CALD1 PTGER3 MFSD1 WFDC1 PGD GZMK SLC22A3 CYBA DDAH1 HLA-DPA1 SLAMF8 CD86 SLC1A3 COL4A2 MAPK13 LY86 RALA FCGR2B GRIA2 ACSL5 DENND2D IRF8 TMEM106C PALLD LRP6 IRF4 DSTN ACAT1 PDE8B ARSJ PLEK CHD7 PAQR5 KIF5B CNTN1 SVIL CD33 OPN3 CXCL5 NFYB SORBS1 PLA2G7 PKIG TMEM176B CSRP1 CNDP2 SMTN JPH2 SPI1 ACP5 MTMR11 MYO1F CTSK MAP3K7CL CD52 BBX ITGA10 LMNB1 PSAP EZR CYP27A1 LILRA6 TSPAN15 RASSF4 KCNS3 FZD7 ARL4C PLXNC1 COL16A1 CTSB C3AR1 MRC1 SCARF1 ME2 TREM2 DENND1C CCL2 WEE1 IQGAP2 UCP2 FOLR2 MPDZ TXK PNP CD2 GALC TNFRSF11A ANK3 APOOL PAM FUCA1 PECAM1 MYBL1 VAT1 DMC1 ADAM28 MAOB TBC1D2 DAPP1 TNFAIP3 AR FPR1 DYNLT3 NEDD4 PID1 ATP6V1A CGGBP1 CSF2RA INPP5A LSP1 CEBPA AKAP6 S1PR1 APOC1 SERINC1 TNFSF15 ZNF12 BCAT1 TPR CR1 NAP1L1 KCNMA1 EEF2 HLA-DMB RLIG1 RALGPS2 APMAP TPST2 LCP2 PKD2 ZFPM2 INPP4B NAMPT ARL6IP1 HLF PARP12 STAM2 CHST15 WWC3 ARHGEF3 GNG12 LILRB1 LILRA3 NPR1 C1GALT1 ITGAX PRKD1 MARK1 RAI2 ISCU RGS1 SLC24A3 ST14 PLD3 PLSCR1 MXI1 CD59 NEK7 FKBP15 BDH2 RNF146 CXCL1 TFRC NCKAP1 PCDH9 LAMA5 HSPA6 NAIP C2CD2 GPR171 CALM1 PLAC8 ELF1 ANKS1B EPM2AIP1 FTL SLC16A4 RYR3 IFNGR1 MGA NUAK1 CDC50A LST1 SLC7A7 RGN FPR3 SH3BP5 LTBP3 NUDT7 ALDH1L1 SLC25A32 SMPDL3A IGFBP6 FGF1 LOXL1 EIF4EBP1 MYH11 OAS1 TPM2 ZFP37 CENPF CD36 FZD4 PTGIS ZBED5 ISLR LPXN IL10RA SAT1 CTSH TMBIM6 PAPSS2 SASH3 RNASE6 GZMA COL5A1 ITGAL GCA CALCOCO1 SPRY4 BCL2A1 ADH5 SKAP2 MRPL42 ITK NFIX PRKCB SHCBP1 NUCB2 LEF1 CDC50B PRDM16 TGFB2 ARHGAP25 LUM CD80 MS4A6A EIF3H CYTH4 CTSL LILRB2 PPP1R9A GPR183 RAB20 MYH9 SGCA SHC3 NR1H3 CD69 GJC1 PYGL RNASET2 MID1 DENND4B LRRC8D NRIP3 SELL LGALS9 HSPA2 ACAN CCR2 GPLD1 ADM BTC TNFRSF1B HLA-DOB SELPLG SOD1 CDH3 ANPEP STK38L USP1 CTSZ PPIF EHD3 SLC2A3 LPAR1 CCNB1 ADTRP HLTF KCTD9 LMO3 PTGER2 TLR8 TSC22D1 IL2RA JAM3 LGI1 ADCY2 FCGR2A ASPM CADPS2 TAGLN FTH1 IRAK1 PALMD BIN2 SIGLEC9 DAAM2 RASL12 TPP1 AQP9 DHRS9 TTK GOLM1 IGSF6 STK17B BAMBI LAMC1 PCLO BGN MAP1B IL7R TM6SF1 AIM2 TMEM14A GATA6 GSAP PEG10 ATP6V0D1 LHFPL2 ZNF362 CTSS PITPNB LTBP1 ITGBL1 SGK1 APOE ASAP2 AKT3 PTPRG MPPED2 ARHGEF9 SLCO4A1 IL3RA MELK DKK3 CSF2RB SLC46A3 CAV2 OSBPL11 ACTN2 CFI FGR SLC31A1 CD28 MXRA7 CCL13 SYNM IGF1R TLL1 MAN2B1 IGF1 SGCD ARHGEF17 GSTO1 CSRP2 VNN1 ITGA4 DIXDC1 NTF3 PAK3 GALNT6 SLITRK3 MFGE8 GCNT4 MS4A4A OXR1 DZIP1 CLEC2B PPP1CB ARL1 MEIS2 NET1 CD46 CDH13 ADAP2 ERGIC2 PYHIN1 KCNAB2 HLA-DPB1 GLRB TSPYL1 SECTM1 RBPMS ANKRD6 MAGI2 EVI2B AGL ACTG2 SV2A GNA15 C1QB PLS3 ELMO1 LCP1 SLCO2B1 NUSAP1 KLRG1 MAP2 FEZ1 PPFIA2 VCL SLC25A4 GSTA4 VAV1 HCAR3 HK3 NIPSNAP3B PDE1A HSPB1 TM4SF1 CCRL2 CAP2 FCGRT SEMA3D ATP8B4 PIK3CG CD38 EPHX1 PTPN3 GREB1L LAX1 TLR2 EOGT AKR1B1 KLHL27 CCL20 FCN1 MATK NSUN7 PILRA ST8SIA4 FMOD GIMAP4 MTUS2 EXT1 LIMCH1 ALOX5 EIF5A2 BDNF NLRP3 ZFAND1 TCEAL4 SPINT2 TOB1 BUB1 PARM1 CDC6 CPM VSIG4 OS9 BHLHE40 SEC62 PGM5 ATRX RCAN3 IFI44 COL21A1 RAC2 IBSP RNF38 MXRA5 BTK MMP7 PRR5L CHST11 STAB1 RAB21 CPVL TRIB1 KCNAB1 CEBPD YAP1 PMP22 LPAR6 SYK ITGA6 KCNA5 EPB41L3 SEL1L3 INPP5F TTLL7 BMPR1A MFSD12 DDX6 LAMP3 IGFBP7 PLEKHO2 TSR2 IL2RG IFT57 PTK2 HLA-DMA KCTD12 WDR11 LDOC1 PTPN22 SCARA3 COL15A1 WASF3 LGALS3 UGCG PBX1 DNAJB4 ACSS3 EDNRA NDFIP1 RWDD1 ACTC1 SLAMF7 COL8A1 STARD7 HOXA3 OSBPL3 RUNX1T1 ST18 SOAT1 SCD ENPP1 CAPZA1 TIAM1 LAMP2 C1QA ECM1 FHL5 LIFR PTGS1 ATRNL1 CSTA PSMB10 RANBP9 ARCN1 HIF1A MEF2C HEY2 MARCKS PFN2 SULT1C2 RNF11 PRUNE2 KIF14 BMP2K DMD MKI67 COL18A1 MSR1 ANXA3 DOK2 PGR PDGFC OGN KCNA3 PDLIM3 CYP27B1 CLEC7A TMEM156 HPGD LDHB MYH10 CAPN6 RNASE2 CLDN1 FOXL1 NRP1 DOCK4 CCL7 DUSP10 CXADR TET3 COX5A CD93 DSC2 FGL2 SLC16A6 PSD3 CCR1 LPCAT3 RNF115 HCLS1 SERINC3 PPT1 RASSF2 HOXA2 DYSF BRD7 HSPB7 TNFSF8 USO1 ALOX5AP PLN UNC93B1 TNFRSF21 USP47 CIRBP EMP3 PIP5K1B CLEC4E DMXL2 PLAU IFITM1 ZFP36 CCL8 GRN IGFBP2 P2RX7 ZNF711 KIAA0319 KIF15 EFHD2 CTPS1 KPNA2 DES SPP1 ADAM12 THRB HPSE KLRB1 IL1RN CA2 MAFB SNX10 ITGAM CD74 HSPB8 ZNF267 THY1 FILIP1L DEPTOR RENBP CSPG4 RGS5 SLC38A6 TPM1 ABCC5 ANXA2 ITGA7 NR5A2 NOP10 RGS17 MGAT1 PCYOX1 CD96 THNSL1 HSD17B11 SYNPO TYRP1 TNFAIP2 LXN CD3G RWDD2B WSCD2 ELOVL4 LAPTM5 COL1A1 GPRASP1 CACNA1C MICAL1 SUSD5 CD72 CD48 EMILIN2 LTBP4 FXYD5 ZNF385D DDR2 SYNC CREG1 SLA HCK TGFBI SSR2 PLAUR CD22 SSPN CCDC88A IL7 CD84 CHI3L1 CD4 LMCD1 IL10 STAC TOP2A TSPAN2 CA12 CD37 SEMA3A TTC33 PLA2G15 LDB3 FCER1G AOAH CNN1 RAB23 CRTC3 P2RX4 FPR2 CSTB FHOD3 CCDC92 MX2 GATA3 C2 CD300C TMSB10 PLSCR4 CDC7 NOX4 HPGDS ADRA2C FLT1 NETO2 VOPP1 APOL6 CHIT1 HK2 MMP12 GJA1 LRP2BP NLGN1 CYTIP AMPD3 TMOD1 MORF4L2 KANSL1L TCN2 TCEAL2 TIMP1 SEMA6D KCNJ2 KANK1 KCNMB1 MGAT4A CRTAC1 TNS1 JAG1 ECHDC2 ADAMTS1 TGFB1I1 COMMD9 SGCB CRLF3 RGS2 LYN PRSS23 APBB1IP PRKAB2 ETNK2 ECM2 STXBP2 MYOM1 TINAGL1 HIBCH RBFOX2 SIGLEC1 LAP3 GYG1 OGFR OSTF1 VEGFC CD53 PSMB9 B2M MYO1D SCARB1 MCAM NEO1 PPP1R12A HEXB PDZRN4 CXCL2 BAG2 STK10 CYBB TWSG1 HMOX1 ID4 SNAP25 TSPAN13 GMFG CNBP EIF3E NBR1 ZNF415 PLTP C7 TPX2 KAT2B SLC16A10 LGMN CTSA ACTN1 GLRX PLAT PTPRD ATP6AP1 GZMB ACOT13 MMP19 DDIT4 ABCA1 ENAH THUMPD2 EZH2 UNC5C NBEA CCDC88C LPL MTSS1 RGS4 SMAD9 PTPRE ACTN4 CDCP1 CNIH3 VEGFA ATP2A2 FLVCR2 PLIN2 ZBTB16 MYLK SH3BGR OAS2 DSE PXDC1 YIF1B PRDM1 LY96 SNX7 ANO1 TNC C5AR1 FBLN5 CTSD RASGRP1 RARRES1 KIF11 NCALD IFI27 SLC31A2 CD163 FBXL2 BMPR1B EFEMP2 SLC39A8 PRKAA2 SLC15A3 SLC20A1 PYCARD CAPG EID1 XPA NCF2 FAR2 GPRC5A GNS NFKBIA NPY5R FGF13 CDS1 VIPR2 DUSP5 DPEP2 VAMP8 PLCE1 TES MPP1 CYP1B1 CXCR4 EPS8 MCTP1 GNAI1 LILRA1 SMC3 LAIR1 OMD DCSTAMP RNF13 MYOC CEMIP IL18 GLA SCRG1 IFI16 GPR162 AASS MARCO S100A11 SLC12A8 CLIC4 EGR2 RAVER2 CASP1 SMPX ILK BTG1 TMEM176A PCDH7 SUCLA2 NAP1L2 GADD45A FRY STEAP4 IDH1 SIRPB1 HSPA4L RHBDF2 OAZ1 TJP1 EDNRB NAGK CCL4 MYC IL13RA2 CASQ2 GSTM3 DBI NABP1 WFS1 GPR132 GPX1 ITGA8 MOCS2 DMPK DPP4 CYB5R3 ITGB2 ATOX1 COL6A3 CCL5 RNASE1 OCA2 SCUBE3 PRKG1 HSP90AB1 SIDT2 TMEM43 MYO5A CRYZ KMO PRR16 TDO2 PLXND1 DOCK2 TNFRSF9 FMO4 ZBED8 TYROBP PJA2 TCIRG1 CORO1A TREM1 ACADL SLC29A3 WWTR1 ADAMTSL3 SPARC FMNL1 ACP2 AMIGO2 GM2A OAT ICAM1 EPHB2 PPP1R3C NUPR1 OSBPL8 FERMT2 SRGN ARL4A GAD1 MTTP MEIS1 PCDH12 RGCC VNN2 TBXAS1 TLN1 MNDA MLPH ELN MAB21L2 SAMSN1 PDGFA CAB39L
Column: 12967_2024_5464_MOESM2_ESM.xlsx-Supplementary_Table6-Supplementary_Table6_Total_of_1288_genes_in_the_green_and_blue_modules

Genes (1134): DBT SERHL2 MACROD1 PRELID3A MTO1 MRPS18C NLRX1 SFXN1 GUK1 GPAM OSBPL1A MPC2 RMND1 DBI OXSM BCAT2 ANTKMT ACAA1 EFHD1 PTPMT1 NDUFS1 OXA1L CISD1 LDHAL6B YME1L1 ME2 PIF1 MAOA PTRH1 MRPL42 MRPS35 FASTKD1 FASTK ATP5F1A GTPBP3 PINK1 ADHFE1 CYP24A1 SLC25A16 COQ2 MT-CO3 COQ4 SLC25A10 OXNAD1 PHB2 FOXRED1 DCAKD NDUFS4 SIRT3 MUL1 PRDX2 DNLZ SUCLG2 IDH3G ATP5F1E NME6 TIMMDC1 SLC25A5 NME4 MT-ATP6 NIPSNAP3A ALDH6A1 VDAC2 IDH3B SDHD MTERF3 NIT2 MRPL33 SLC25A40 ALDH2 YRDC SUCLA2 TOMM70 BCKDK THEM5 UCP3 AARS2 SMDT1 COQ8B ECSIT CHCHD7 FTH1 METTL17 DHODH MRPL51 HSCB UQCR10 NUDT6 TIMM50 CLYBL MRPL44 TFB2M C2orf69 ABHD10 NDUFAF5 GATM COX11 RTL10 C8orf82 NDUFAF1 LDHD TOMM20 PAM16 LYRM2 STX17 GLS HSPA9 ATP5PB UQCRH METTL5 DUT PPOX NUBPL SLC25A18 AFG1L MTARC1 BDH1 PARK7 MTFR1L MFN1 GRSF1 MRPS16 BCL2A1 COX7B ACLY GUF1 NBR1 MRPL11 NT5DC3 UQCRFS1 NDUFAF4 PNKD C1QBP MRPL22 NDUFA10 NDUFS6 CYB5B MICU2 NFU1 ECHDC1 GLUD1 BCL2L11 BCL2 PDHB CPT1B DNAJC28 ACAD8 GLYCTK ETFDH NDUFA2 SPG7 UQCC1 NDUFAF8 GSR MIEF2 MT-ND3 PDK3 SLC25A26 FKBP10 YARS2 NAGS PDF MRPL37 SUGCT GLRX5 AGXT MDH2 PRORP CLPB BAX ATP5MF-PTCD1 COX5A KMO MRPL58 PRDX5 NDUFV3 MPV17 ABCD1 PTRH2 QDPR MARS2 SFXN4 NIPSNAP1 COX14 UCP2 TRUB2 MT-ND1 COXFA4 MTG2 HINT1 ATAD3A POLDIP2 OGG1 NDUFAF3 CISD3 MRPS6 NDUFB8 TST COQ9 FECH OSGEPL1 SLC25A46 THEM4 MUTYH MCUR1 SDHAF2 MTARC2 TMEM126A CDK5RAP1 RTN4IP1 PICK1 NDUFS7 DHRS1 TMEM11 ATP5F1D COQ8A GCDH ATP5F1C MRPS34 CPOX FH ASPNAT CHCHD4 COX18 SLC25A42 MRPS26 SLC25A43 AKR7A2 TIMM23 ECHDC3 TMEM14C ETFA SARDH CHCHD2 SLC25A21 OXLD1 DTYMK SDSL TRIT1 NDUFAF6 MRPL41 AURKAIP1 POLG2 PDE12 GATC COMT NDUFA1 NDUFA6 ABAT TFAM ADCK2 COX7A1 SERAC1 SLC25A39 GPX1 NIPSNAP2 MRPL1 MCRIP2 MT-ND4L MIEF1 NDUFB6 C15orf61 HSD17B8 ISCA1 CSKMT GATD3 SPRYD4 HSD17B10 MRPL53 SLC25A25 COX19 CRYZ PAICS TIMM22 MRPL40 RPIA FDX1 HINT2 MRPS12 ARMCX3 SUCLG1 ATP5ME SLC25A33 CCDC127 MRPS18A MRS2 PRIMPOL NIT1 HSPE1 GLDC UQCC3 MTFMT CMC2 BCL2L2 LETM2 HEMK1 CYP27A1 FXN SDHAF1 MCCC2 CYCS AIFM1 ETFB ETFRF1 AHCYL1 NME3 OXCT1 DNAJC4 SLC25A14 PTCD3 MICU1 MRPL9 CLPX DNAJA3 DAP3 NDUFAB1 PCCB PCK2 TARS2 VPS13D SLC25A23 AGXT2 SPHKAP ACSM2A FHIT ATPAF2 ETHE1 EXOG MRPS7 COX7A2 DMGDH ATP23 ECH1 DMAC2L MMAB IDI1 ELAC2 IDH3A HAO2 TIMM8B ACSM3 POLG PMPCB HADHB FMC1 PMPCA CPT1A MMAA MICOS10 ATP5MC2 WARS2 PRDX4 HDHD5 MRPL54 RHOT1 PPTC7 ALDH7A1 TMEM177 ABCB8 SEPTIN4 PET100 SOD2 ARMCX2 PCCA ECI1 SLC25A29 OXCT2 OPA3 DMPK OXR1 UQCRC1 AADAT FAHD1 DNM1L GLRX2 BNIP3 NDUFV1 MCEE HINT3 TIMM29 UQCC4 ACO2 NUDT8 MTFR1 PDK1 NMNAT3 PRODH2 NDUFB5 ISOC2 PGAM5 MRPS23 ECHS1 COASY DHRS2 CAT TRMT61B PHB1 SLC25A44 MLYCD FABP1 FASN TOMM5 SUOX TOMM34 LYPLAL1 COA8 ENDOG OMA1 COX16 MRPS27 RECQL4 LAP3 MRPL45 ACCS PRSS35 MT-CO2 BOK RDH14 DDX28 ACADL SAMM50 STYXL1 CROT QTRT1 SLC25A4 BIK SLC25A47 ATP5MC3 SDHAF4 SPTLC2 HDHD3 TIMM9 GOT2 TIMM44 FKBP8 FAHD2A CYP11A1 ATP5IF1 SLC8B1 DNAJC11 COX20 MTX1 COA3 CCDC90B AK3 PYCR1 ACP6 MTCH1 BOLA3 SLC25A51 HOGA1 COA6 MFF SLC25A1 GLOD4 VDAC3 MRPS14 MPST MRPS15 GLS2 ARMC10 NDUFA8 ALDH5A1 TRIAP1 NDUFS2 AMACR SLC25A12 DGUOK BCS1L MRPL12 NDUFS5 PHYH GSTZ1 STAR MECR PDE2A FIS1 AK4 PPM1K SCO2 MTERF1 CYB5R3 HADH RAB24 UQCC2 LYRM4 NUDT2 MRM3 ATP5MF TXNRD1 MTRES1 ACSS1 NARS2 KGD4 TRAP1 EHHADH COQ5 AIFM2 CHCHD10 TIMM8A SHMT2 NT5DC2 HSDL2 FLAD1 DCXR COX7A2L COX6B2 MTX2 ATP5PF TXNRD2 THG1L FUNDC2 FASTKD4 BLOC1S1 SLC25A11 ATPSCKMT TIMCC RPUSD3 PRDX3 NDUFA9 NOA1 TOP3A TSTD3P PARL GRPEL1 BID ABCB7 ERAL1 FDX2 BCKDHB GPT2 COX7C BCL2L1 BCO2 CMC4 CRLS1 TXN2 NDUFC2 MRPL20 MALSU1 UCP1 ACSM1 MRPS9 COXFA4L3 MAIP1 UNG HIBCH EPHX2 OAT KYAT3 CHCHD5 MRPS31 CCDC51 MRPL48 CYP11B1 PANK2 DNAJC19 BAD PXMP4 GOLPH3 ARMCX6 MMADHC SLC25A6 MT-ND4 REXO2 COA1 SOD1 PDPR SLC25A20 CASP8 SFXN2 PRELID1 ACACA TMEM65 AUH MRPL39 PXMP2 LARS2 SLC25A35 VDAC1 DHX30 TMEM186 TOMM22 LETM1 MRPL14 RHOT2 ACADVL NSUN2 CHCHD1 NDUFB7 MRPL10 DLAT LYPLA1 GLYAT UQCRB MRPS21 NUDT13 MRPL2 MT-CO1 LACTB2 TMEM70 ATP5MK NTHL1 CHDH FASTKD2 SLC25A52 MT-CYB TIMM21 ACAD9 BCKDHA PYURF MMUT ACAD11 HIGD2A SQOR NDUFS8 YBEY OGDH ACACB AFG3L2 PIGBOS1 SLC25A32 MGST3 MT-ATP8 MRPL27 SYNJ2BP NUDT9 GSTK1 THNSL1 TK2 MRPL34 ABCB10 TSTD1 NDUFA3 OCIAD1 ARG2 HADHA LYRM9 MGST1 GARS1 CS MRPS10 CKMT2 POLRMT PRODH MFN2 AASS MSRB3 MTFR2 MRPS11 POLB COQ3 DUS2 PNPLA8 GFER LIPT2 COX17 MICOS13 GFM2 AIFM3 ATP5F1B HTATIP2 MT-ND6 NDUFA12 SLC25A31 TRMT2B TMEM143 CPT2 COX6A1 APOO LRPPRC MRPL36 TRNT1 CKMT1B PUSL1 AKAP10 CMPK2 RMDN3 MCUB MTG1 CKMT1A SPATA19 CHPT1 DMAC2 NFS1 TIMM10 STOML2 STARD7 METTL8 MTHFS TRMT1 C6orf136 ACOD1 LIAS PRKACA FASTKD3 GADD45GIP1 OPA1 NDUFB4 NDUFA11 ARF5 PLD6 PC ABHD11 NDUFB10 ACOT2 COX6A2 AMT IARS2 ETFBKMT NDUFA7 LDHB ACADM SETD9 LYRM1 SLC25A34 RDH13 MTRFR MRPS18B SDHAF3 PTCD1 GLUD2 SLC25A48 TFB1M CEP89 SURF1 SLC25A53 ACSL6 PDK2 SUPV3L1 COX8A DNAJC15 MRPL46 MIGA1 MCCC1 CBR3 PTGES2 COA5 GTPBP6 DLST MTFP1 MRM2 NRDC SMIM20 FARS2 VWA8 IDH2 MRPL38 MOCS1 RMDN1 HMGCL FAM162A MRPL55 PITRM1 DELE1 TEFM CPS1 MRM1 D2HGDH ECI2 ATAD1 MRPL28 CRAT MIGA2 OGDHL COX6B1 MIMS1 MTPAP SLC25A13 SFXN3 MIPEP UQCR11 MTRF1L TOMM6 ACSF3 COMTD1 APOOL USP30 ACSM4 QRSL1 PREPL ALAS1 MTHFD1L METTL15 ATP5MJ ATPAF1 MTERF2 MTERF4 TCAIM IMMP2L MRPL30 HIBADH MRPS2 DNA2 NDUFV2 UQCRC2 FTMT MRPL49 MRPS22 XPNPEP3 ACSL1 RIDA IMMP1L IVD PDHA2 PRDX6 COX4I2 SLC25A19 ABCA9 BBC3 DHTKD1 NDUFB3 AKAP1 SPATA20 ACOT9 NAXD ATP5PD SLC25A24 TSFM NOCT PMAIP1 MRPL43 GPAT2 RAB5IF HEBP1 CASP3 NDUFS3 CA5A TAMM41 MTHFD2L AKR1B10 DIABLO TOP1MT LYRM7 NDUFC1 ANGEL2 PLGRKT BAK1 MTX3 COA7 NSUN3 TMEM205 MRPL57 IBA57 L2HGDH MRPS30 DLD ABCD3 NDUFB11 CMC1 PRXL2A ALDH1B1 PISD PDP1 ARL2 MCL1 TMEM126B SDHC PPA2 MPC1 MRPS33 MT-ND2 MRPL16 OCIAD2 SDHA NT5M DHRS7B ATP5PO COX15 SLC30A9 PRELID2 MTCH2 MGARP MRPL23 ACSF2 TDRKH SARS2 NDUFB1 CYP27B1 GTPBP10 MRPL21 MCAT MGME1 HTRA2 PUS1 NDUFA13 MRPL19 FDPS TRMT5 PDHA1 ABCD2 MRPL35 CBR4 MT-ND5 NUDT5 MSRB2 SLC25A22 TIMM13 COX6C SIRT5 HSPD1 DARS2 GPX4 MIMS2 TWNK NLN TOMM40 ACAD10 EXD2 FASTKD5 NEU4 MRPS17 VARS2 NAXE HMGCS2 PDSS1 LONP1 LETMD1 NDUFB2 PEX11B GRPEL2 MRPL50 MCU NADK2 SLC25A45 PDK4 MAVS TIMM10B MICU3 ACSM2B SND1 CASP9 SCO1 FBXL4 RNASEH1 GHITM SPIRE1 PRELID3B ROMO1 LIG3 ARMCX1 TOMM20L HARS2 DECR1 MRPS25 NUDT19 SLC25A41 SLC25A27 TRMU IMMT ACADS C5orf63 NDUFAF7 CYC1 DHRS4 BCL2L13 SLC25A3 ALKBH1 GFM1 MRPL4 PARS2 GCSH UQCRQ MTRF1 RARS2 ATP5MC1 TMLHE MRPL24 PYCR2 TACO1 HPDL COX4I1 PNPT1 RBFA COX10 ALAS2 SCP2 RPUSD4 GATB ADCY10 MRPL32 MRPL47 SLC25A36 PLSCR3 TOMM40L DGLUCY ACSS3 BNIP3L ATAD3B COX7B2 ACSM5 NDUFAF2 MRPS24 PNPO NNT IFI27 SLC25A28 PRKN MCCD1 ATP5MG MRPL17 MRRF METAP1D CHCHD3 MRPL18 MIX23 ALKBH7 MPV17L MRPL52 PABPC5 ABCB6 ALDH18A1 FAM185A HAGH MARCHF5 CRY1 PLPBP COX5B TTC19 BPHL COX8C RCC1L ALDH1L2 PGS1 HCCS TUFM SLC25A30 MSRA MRPL3 GPD2 PTGR3 ACAA2 ALDH4A1 PET117 HSD17B4 AK2 TOMM7 MISO1 SIRT4 NIF3L1 BOLA1 COA4 CARS2 MAOB MPC1L POLQ AGPAT5 SPR CPT1C MYG1 HSDL1 RFK CLPP BCL2L10 ISCU CYP11B2 GCAT NSUN4 SNAP29 DMAC1 ACAT1 NDUFB9 HTD2 NGRN MTIF3 PDSS2 CHCHD6 SLIRP ACOT11 NDUFA5 TIMM17A COQ7 ADCK5 ECHDC2 LIPT1 RSAD1 METTL4 SSBP1 ADCK1 ALDH9A1 SLC25A37 IDE OTC AGPAT4 SLC25A38 PTCD2 PDHX DNAJC30 MPV17L2 COQ10B MTIF2 COQ6 MTHFD2 PDP2 SDR39U1 MRPS28 CA5B SDHB AGK SFXN5 EARS2 ACADSB TRMT10C NIPSNAP3B ALDH1L1 ACOT7 SPHK2 ISCA2 AGMAT ALDH3A2 COQ10A FDXR TSPO FPGS MYO19 GRHPR STOM SELENOO SMIM8 ACOT13 FUNDC1 KARS1 MRPL15 GDAP1 MRPL13 LACTB MRPS5 ME3 HIGD1A PPIF TIMM17B PCBD2 SLC25A15 APEX1
Column: 12967_2024_5464_MOESM2_ESM.xlsx-Supplementary_Table7-Unnamed_2

Genes (1063): SPATA19 NDUFB5 CASP3 AURKAIP1 ALDH4A1 MUL1 MRPS16 ALDH7A1 MIEF1 NDUFB6 ATP5MJ ACP6 UQCC3 RTN4IP1 MRM3 RHOT2 LRPPRC MRPL13 MRPS18C SFXN5 SUPV3L1 MRPL15 BNIP3 POLQ HMGCS2 MRPL10 PLPBP MTERF4 SELENOO COX5B ISCU ATP5F1C PTCD2 MARCHF5 ARMCX1 MPV17L2 PRELID3B MRPL27 PUSL1 ATP5PB MRPL22 NUDT6 NUDT19 MRPL32 COXFA4L3 PRDX2 RHOT1 COX7C TDRKH NDUFAF6 FASTKD1 EXOG ETFBKMT HTRA2 LAP3 ACOT7 CYCS METTL4 POLG TXNRD2 LDHB HARS2 GPT2 PISD TMEM65 PDSS1 ABCB8 GHITM POLB GFER MRPS21 PPIF PDK2 MRPL2 COQ6 MMAA PHYH DHX30 PRDX5 MRPL58 HINT2 ACSS1 ATPSCKMT RPUSD4 CLPP ADCK1 COX6B2 ADHFE1 PPTC7 CPT2 CPT1A ARL2 NLN PXMP2 SLC8B1 CKMT1A DLST MTRFR CMC2 MTFR1L COQ7 NDUFC2 DGLUCY CKMT2 TOMM40 SLC25A23 METTL15 NIPSNAP2 ALDH6A1 NDUFA11 CCDC51 RECQL4 NDUFS4 D2HGDH MRPS26 FARS2 COX4I2 LYPLA1 TOMM7 DLD FIS1 TFB1M GFM2 RPUSD3 QRSL1 ACAD9 DELE1 FASTKD3 STX17 NDUFS7 ACAT1 COX16 ACSM2A TMEM205 MICU2 HDHD5 NARS2 DLAT SLC25A52 ACADS OTC PDHB TRIT1 COQ10A MTHFS SLC25A46 MYG1 ETFA PRELID3A ACADL SLC25A45 OSGEPL1 CHCHD5 SDHC SND1 NIPSNAP1 FASTKD4 SLC25A4 HAGH SLC25A29 MRPL34 NT5DC2 MRPS14 EARS2 ACSM1 HTATIP2 ME2 NOA1 PAICS GATM SLC25A11 PPOX MACROD1 MRPL11 SLC25A30 TOMM40L SLC25A27 NAXE COA5 COMT CYP27A1 TMEM143 DMAC2 PRDX3 SLC25A5 RAB5IF BCL2L2 OGG1 GATB NUBPL TFB2M QTRT1 AIFM1 CCDC90B NDUFA1 SPATA20 HDHD3 MRM2 LDHD GOT2 VPS13D COA8 SFXN4 PC NLRX1 MTPAP HMGCL ACADM AFG1L BID LETMD1 CDK5RAP1 ATP5MF-PTCD1 TMEM177 NME6 OXCT1 METTL17 DHODH TK2 PITRM1 OGDHL HEMK1 ACSF3 MCCC1 MUTYH GPAM PHB2 MTERF3 PMPCA MTX2 TOMM70 IARS2 CYP24A1 RPIA MRPS15 MGST1 SHMT2 NME4 SERHL2 NDUFA10 MAVS SLC25A21 HIGD2A AKAP1 CS THEM5 OSBPL1A NDUFC1 COX8A SMIM20 PUS1 THEM4 PTCD3 PMPCB MPST CA5A MGME1 SQOR ECHDC2 TRMT5 PRODH NMNAT3 LACTB LACTB2 BCKDHA CROT CYP27B1 COMTD1 POLRMT MCUB MRPS30 ABCA9 COQ5 NDUFAF7 FUNDC2 TIMM17B MTO1 MMAB CHCHD6 CLPX TRAP1 ALDH1L1 MICU1 SLC25A22 PDHA1 TOP1MT ETHE1 MRPL54 TIMM21 ROMO1 CASP9 NDUFB2 BCL2L11 NDUFS6 SLC25A12 DNAJC15 COX11 ANTKMT NAGS MRPL46 IDH3A MIGA1 PTGR3 SUCLG1 SLC25A31 COX7B STYXL1 TMEM186 FUNDC1 TUFM COX19 AHCYL1 FH AK2 ELAC2 COA3 C5orf63 NIPSNAP3B ATP5MC3 FASTKD5 TCAIM MTRF1L COX15 FMC1 UQCC2 KYAT3 DNAJC11 MRPS27 ATAD3B ALDH2 TMEM70 HADHA ANGEL2 NOCT YRDC GATD3 TOMM5 GSR TXNRD1 MTX1 ARMCX2 PTCD1 MFN2 NSUN3 COXFA4 MRPL39 ARMCX6 GARS1 NIT1 AGPAT4 DARS2 ADCY10 PGS1 PRIMPOL COX14 MRPS17 RCC1L SDSL SLC25A48 MPC2 MTARC1 COQ2 FAHD1 PET100 NDUFB8 PRXL2A CYB5R3 TRMT10C NDUFAF5 MRPL53 SPR GADD45GIP1 COX4I1 TRNT1 GUF1 ALDH9A1 AIFM3 PDE12 MRPS31 BCKDHB POLG2 GPX1 COX6C KARS1 SDHAF1 OXA1L MPC1 LETM2 LYRM4 TST PDSS2 UCP2 STOML2 KMO NDUFS5 TSFM ACADSB VWA8 PCBD2 COX7A1 HIGD1A SLC25A47 MTRF1 UQCRH HSDL2 BCL2L13 PRORP MAOB PDK1 GRSF1 SLC25A25 MRPL50 NDUFA5 IDI1 GLYCTK OXCT2 MIX23 BOK SDR39U1 NDUFS2 SLC25A6 ERAL1 THG1L RDH14 NDUFB11 LYRM7 ACO2 MRPL57 ALDH18A1 OGDH ABAT MRPS35 MRPL48 IDE DCAKD MRPL33 MFN1 MRPL47 SMIM8 PNPT1 RNASEH1 GLS2 HEBP1 IVD BCO2 NNT PDF HAO2 TARS2 MRPL28 SIRT5 METAP1D CRLS1 ALDH5A1 SPTLC2 LYRM2 STARD7 ATPAF2 CRAT ATP5F1A ACAD10 MRPS18A MRPL20 RMDN1 CAT LYPLAL1 AGMAT PNKD ACSS3 PGAM5 ACSM5 NUDT9 MRPS11 PLD6 CHCHD4 SUGCT TOMM20L MTFR2 COQ4 TACO1 PDE2A AMT TRMT2B TXN2 TWNK SDHB COX7A2L SEPTIN4 MRS2 CYP11B1 TIMMDC1 SLC25A41 AKAP10 MIMS2 VDAC1 PYCR1 POLDIP2 NUDT8 HINT3 PCCA C15orf61 SARDH COX5A PDPR CRYZ MFF ACSM2B HIBCH DMAC1 NDUFAF1 MTERF2 SIRT3 FPGS SCP2 BCS1L SLC25A38 UQCRC1 UQCR11 TOMM6 AMACR BBC3 FTMT SPG7 MRPL18 MRPS9 SUCLG2 TIMM8A TMEM126A TRUB2 ACSL6 BAX MRPL3 GLDC TSTD3P ISOC2 MRPS10 ARF5 OXLD1 TEFM PTRH2 NTHL1 MRPS24 ACOT13 CPS1 GTPBP6 SDHD SIRT4 SPRYD4 FASTKD2 RFK TTC19 ETFDH CHPT1 TOMM20 MRPL55 MCEE MTG2 SYNJ2BP CRY1 CBR3 HSD17B10 MMADHC IMMT NDUFA12 SLC25A20 ECI1 ETFRF1 NDUFB3 PTRH1 HIBADH STOM PREPL MTERF1 COX18 PDHA2 AK3 FLAD1 TOMM34 GPAT2 XPNPEP3 IDH2 MCAT IMMP2L RTL10 PEX11B ABCB6 ABCD1 MTRES1 PRELID1 PXMP4 NDUFB1 SPHK2 PABPC5 ECHS1 COQ8A COQ9 NIPSNAP3A WARS2 TIMM29 MCUR1 OXR1 PLGRKT BCL2L1 SFXN3 DBT TRMU COX7A2 PYURF AK4 ATP5F1E NDUFAF2 NDUFB9 MISO1 MIMS1 ATP5MG ACOT9 COX6A1 ACAA1 ACSM3 UCP3 ACSF2 ECHDC3 DDX28 MTCH1 RBFA DHTKD1 CA5B TIMM23 MRPL21 CEP89 MTFR1 REXO2 COA4 HSPE1 COA1 HSCB SPHKAP ACOT11 UQCRFS1 SLC25A10 GDAP1 ATP5MF HADH AUH CHCHD7 UQCC1 TIMM13 AASS NDUFB4 SLC25A51 MLYCD GCAT AKR7A2 COA6 APEX1 SCO1 SLIRP NGRN FOXRED1 MRPL4 COX6A2 PET117 ACAD11 GPD2 EPHX2 PMAIP1 MRPL16 DHRS7B SPIRE1 MRPL38 RARS2 DHRS2 PRELID2 CYC1 SDHAF2 SLC25A44 PRDX6 CMPK2 EFHD1 MPC1L ECSIT NUDT2 BOLA1 TAFAZZIN FAM162A AGXT2 MOCS1 TIMCC AIFM2 MCRIP2 FHIT MRPL43 PDP1 CASP8 CKMT1B MRPL12 HOGA1 PHB1 CARS2 PIF1 DBI ACAD8 C8orf82 MRPL24 MRPS33 PPM1K MTHFD1L RMND1 SLC25A19 CHCHD1 NME3 DTYMK FKBP8 VDAC3 ABHD10 NBR1 FAM185A OXSM TMLHE UNG COX17 PRODH2 STAR NUDT13 MRPS25 AARS2 ALKBH7 FDX2 ETFB MTIF2 RMDN3 COQ8B PICK1 OPA1 ACLY AGXT SLC25A16 CPOX SLC25A36 HADHB DMPK SLC30A9 ME3 NFU1 MRRF HCCS ABHD11 MRPL40 TIMM9 NDUFS8 ARG2 MSRB2 GLS C2orf69 SLC25A42 NFS1 OMA1 GTPBP10 LARS2 LIPT1 NDUFA7 NT5M NDUFA2 THNSL1 SLC25A32 COASY HSDL1 MGST3 ATP5ME MTX3 MTG1 FKBP10 CYP11B2 MARS2 HSD17B4 MTFP1 GTPBP3 GCSH NDUFB7 FECH SFXN1 OAT ASPNAT OPA3 CPT1C PIGBOS1 ECHDC1 MICOS13 MPV17 FDX1 MTHFD2L DUS2 MICU3 ATP5MK BCKDK LIAS CHCHD3 DNM1L ABCD2 CCDC127 BCL2A1 ALDH1L2 GPX4 CHCHD2 HTD2 SCO2 UCP1 ISCA1 QDPR ACSM4 UQCRQ DNAJC4 ECI2 BNIP3L SLC25A1 ATP5F1D SLC25A53 IBA57 NDUFA13 TIMM50 SLC25A43 GCDH MICOS10 DAP3 FDPS RIDA LETM1 TOMM22 SETD9 MTHFD2 BCL2L10 MRPL14 FBXL4 CLYBL ALAS1 APOO NDUFV3 COX20 ATP5PD COQ10B ADCK2 MRPL35 BOLA3 DIABLO ATPAF1 MCU BIK ALKBH1 NDUFAF3 GUK1 SFXN2 COQ3 MRPL41 SLC25A40 PDP2 ATP5MC2 MRPS34 ACOT2 SNAP29 UQCRB HSPD1 DMAC2L FAHD2A MTFMT BPHL DNA2 NDUFA9 FASTK OCIAD2 NDUFAF4 GSTK1 GRHPR AFG3L2 DCXR MRPL9 APOOL MRPS22 SUOX MRPS28 USP30 UQCRC2 NIT2 SOD1 PDK3 ACSL1 MAOA MTARC2 BAK1 SDHAF4 NSUN4 GSTZ1 MSRB3 TRMT1 MRPS6 TIMM8B OXNAD1 UQCC4 AADAT SDHA SLC25A37 NIF3L1 IDH3B PPA2 FASN EXD2 PCCB MRPS2 ABCB7 SDHAF3 CSKMT DUT TSTD1 NADK2 TSPO EHHADH MRPL44 AKR1B10 NSUN2 TRMT61B PINK1 MRPL52 MIGA2 SLC25A34 PDHX IMMP1L PARK7 C1QBP MRPL42 GLRX2 NDUFAF8 LIG3 FTH1 MRPL37 HINT1 NUDT5 ACCS ATP5MC1 PNPO LDHAL6B MALSU1 GLYAT PDK4 PYCR2 SLC25A28 CMC1 LONP1 METTL8 TIMM44 PNPLA8 TIMM10 TIMM10B CLPB MMUT GRPEL1 BLOC1S1 CBR4 TFAM COX6B1 RAB24 SLC25A33 SLC25A3 DNAJC30 CHDH TRIAP1 CMC4 NDUFV2 CISD1 MIPEP COX7B2 DMGDH HPDL ALAS2 MRPL51 PRSS35 COX10 MRPS7 MAIP1 MRPL30 COA7 SAMM50 DGUOK MRPL1 ACADVL GATC SLC25A18 LYRM9 MECR SUCLA2 SLC25A39 ABCD3 ABCB10 PRKN OCIAD1 ACACB DNLZ ATP5PF MDH2 NDUFB10 MCL1 PTGES2 ALDH3A2 NDUFAB1 TMEM126B TIMM17A DNAJC19 NDUFV1 FABP1 LYRM1 RSAD1 CPT1B FDXR ISCA2 GFM1 PANK2 MGARP CYB5B ACOD1 ACAA2 MRPS5 ATP5PO GLUD1 UQCR10 GOLPH3 SLC25A35 YBEY BCL2 SLC25A14 ATAD3A ARMCX3 BCAT2 NRDC NDUFA8 L2HGDH BAD ENDOG IDH3G YARS2 GLOD4 NAXD TMEM11 MRPS23 PRDX4 NT5DC3 ALDH1B1 MRPL36 MRPL17 HSPA9 METTL5 VDAC2 MRPL19 SERAC1 LIPT2 GLRX5 GRPEL2 MTIF3 MRPL49 SLC25A15 YME1L1 PARS2 SLC25A13 DECR1 ATP5F1B FXN
Column: 12967_2024_5464_MOESM2_ESM.xlsx-Supplementary_Table7-Unnamed_14

Genes (50): DMPK CKMT2 ARMCX1 ALDH1B1 PREPL BNIP3L CYP27B1 NIPSNAP3B FTH1 CYB5R3 ACADL ECHDC2 UCP2 ACAT1 OXCT1 TOMM20 GSTK1 MAOB SLC25A4 GPX1 THNSL1 ME2 ALDH1L1 ACSS3 AASS NT5DC3 LDHB DBI CYP27A1 SLC25A32 KMO PPIF CRYZ LAP3 APOOL EFHD1 IFI27 ACOT13 COX5A OAT ISCU OXR1 NBR1 STARD7 BCL2A1 MAOA MRPL42 SUCLA2 SOD1 HIBCH
Column: 12967_2024_5464_MOESM2_ESM.xlsx-Supplementary_Table8-Supplementary_Table8_Total_of_50_overlaping_genes_between_module_genes_and_mitochondrial_localization_genes

Genes (20): EFHD1 FTH1 CRYZ UCP2 NBR1 MAOB DBI ACADL COX5A NT5DC3 ECHDC2 KMO CYP27A1 SLC25A32 IFI27 OAT SLC25A4 ALDH1B1 STARD7 ACSS3
Column: 12967_2024_5464_MOESM2_ESM.xlsx-Supplementary_Table9-Unnamed_2

Paper: PMC11256392
